Paper: PMC8790779
Source: Rummagene, which extracts columns of genes from supplementary tables. Genes are given as human symbols even where the study used another organism, and not in the table's order.

Column: SC-013-D1SC04871F-s002.xlsx-N-HaloTag_Sample_1-_4-Unnamed_1; SC-013-D1SC04871F-s002.xlsx-Imputed_values_for_volcano_plot-Unnamed_1; SC-013-D1SC04871F-s002.xlsx-Sample_1_vs_Sample_2_Fig_S11a-Unnamed_1; SC-013-D1SC04871F-s002.xlsx-Sample_3_vs_Sample_4_Fig_S11b-Unnamed_1
Genes (477): KIF23, RPS23, COPA, CCT6A, TUFM, TCP1, PPP1CA, XPO1, UBA1, NUP205, PRRC2A, NEK9, SAFB, GMPS, RPL36A, VAPB, EIF4A1, RPS25, MAVS, RPL8, DIAPH1, SEC61B, CKAP5, LUC7L2, VAPA, CSTB, PDHA1, AHCY, CCT3, HNRNPC, ECI2, VARS1, UQCRC2, EDC4, HNRNPA3, AHSA1, TARDBP, RPL27A, COPB1, LBR, CHERP, FBL, KRT2, CHUK, RPS15A, GPHN, HSD17B10, COPG2, BLVRA, PRKRA, TXLNA, SLC25A3, ACADM, HNRNPA2B1, KDELR2, RARS1, PHB1, KRT77, DYNC1H1, RPSA, ATP1A1, ATP5F1C, KRT6C, RANGAP1, RPL35, PRPS1, OAT, CUL4B, CSE1L, SLC25A13, RPL3, FHL1, PDCD6IP, TPR, HNRNPU, TCOF1, SMC1A, HNRNPK, SERPINH1, AHNAK, CTNND1, ATXN2, HSD17B4, MYH9, FBXO7, USP10, DDX3X, AKT1, U2AF2, FLG2, DNAJA1, XPOT, MTHFD1, NUMA1, DARS1, SMC2, HNRNPL, GEMIN4, XRCC5, ACACA, RPS6, AGO2, USP47, TXN, GTF2I, DNAJC7, TUBA1C, CSNK1D, SF1, KPNA2, UNC45A, PHGDH, RPS2, HNRNPH1, HNRNPAB, CFL1, ATP5F1B, SMARCA5, CKB, CNOT1, H2AC1, ALDH1B1, RPS20, CTPS1, MAP4, RAB5C, RPL23, PKM, SEC61A1, H1-2, BCLAF1, MYBBP1A, AARS2, TUBB, G3BP2, MYH14, DIS3, MID1, ATP5PO, HSPA1A, RPL24, RPL23A, RTCB, OSTC, ZFR, TRIM33, YTHDF2, KRT6A, CAD, DHX30, ATP6V1H, DDX39B, MSH2, OSBP, RPL19, CPNE3, RPL6, ESYT1, RAB8A, LUC7L3, PPP2CA, SRP54, GAPDH, TSLIG3A, HNRNPD, GOLGA3, DYNC1LI1, SLC25A11, UBAP2L, PCBP2, GSPT1, TRIM28, MTCH2, IARS1, ELAVL1, NDUFA10, RUVBL1, NONO, PCNA, SMC4, CCT2, RAN, DARS2, RPL37A, KIF11, YWHAQ, TEX10, POLR2A, CEP170, SLC25A10, SLC1A5, TMEM33, PRDX2, ATP5F1A, NCAPD2, TSFM, RAB10, RPL36, EEF2, MCCC1, PRDX1, RPS14, SEC16A, DOCK7, PCCB, HSPA9, SNRNP200, ERCC6L, RPL7A, HK1, CYFIP1, STRAP, SLC25A6, HUWE1, CLTC, TK1, RPL13, RNH1, CCT5, ATAD3B, RPS9, DDX1, EIF3A, HSPA5, FUBP3, DDX17, HCFC1, YARS1, RPL9, SF3B1, SLC25A1, GNAS, ANXA2, PRKDC, SUCLG1, NOP58, HMGB1, EIF3L, HSP90B1, RPL10, GIGYF2, CTTN, SMN1, SEC63, MTHFD1L, CTBP2, TUBB2B, TUBA1B, PC, LARS1, PRPF8, KPNB1, AMOT, HSPA8, DHX15, ABCF2, EEF1G, ADAR, VDAC2, RRP12, KRT16, AIMP2, RCC2, HNRNPA1, KRT9, RFC3, LDHB, SRP72, EML4, TLN1, HSP90AA1, RRP1B, HNRNPA0, PCBP1, NCAPG, HSP90AB1, TRAP1, AGAP3, IGF2BP1, SFXN1, EIF4G1, EEF1A1, EIF2AK2, MCM7, LONP1, CNP, RPN2, JUP, ALDH18A1, CNN3, DHCR7, SYNCRIP, KRT1, RPL5, PRDX6, RPS4X, GNAI3, EIF5A, EDC3, CEP85, RAB1B, ASNS, PSMD3, PSMD12, NUP93, FKBP3, RPS11, GEMIN5, ANKRD17, PLS3, GAPVD1, HSPH1, PTBP1, RPL18, PABPC1, SRRM2, SMARCA4, HDLBP, XRCC6, DHX9, NPEPPS, DDX20, KIF5B, DDX46, IPO4, EIF3CL, RPS3A, ABCF1, CCT4, HACD3, EIF4G2, ARF4, FLNA, GARS1, RPL4, NPM1, TUBB4A, EIF3D, MCM2, CIP2A, SERBP1, PRPF6, SLC25A5, EIF4A3, COPG1, EIF5B, DHX36, SLC16A1, MIA3, RPL14, ACTB, TUBB4B, MATR3, FNDC3A, RANBP2, TRIP6, ATXN2L, AIP, RPL32, PPIA, DNM2, NAA15, DDX6, TNPO1, SND1, RPL17, GOT2, RPS16, RBM39, G3BP1, KHSRP, U2SURP, ZC3HAV1, TXLNG, CCT7, RUFY1, TRIM25, FANCI, UPF1, VDAC3, RACK1, DSP, PRRC2C, IQGAP1, RBBP7, RPS8, ETFA, ABCD3, CDK4, USP24, SRPRB, FASN, OTUB1, ACAT1, DDX39A, IARS2, NUP155, NUDC, ASCC3, TAF2, PNN, RPL29, TMPO, TECR, RO60, KRT14, UBE2D3, IPO7, USO1, CAND1, PABPC4, KRT17, EPRS1, SUGP2, PCK2, CCT8, RPL11, VIM, RPL31, FSCN1, HNRNPDL, GTF3C3, RPN1, PDIA6, RBM14, STAU2, CAMK2G, ETF1, SRP68, MYH10, UBE2M, MT-CO2, ATP2A2, XRN1, LDHA, RPS26, RPL18A, LRPPRC, USP9X, HSPD1, PTPN1, KRT10, FLNB, RPL12, KRT5, MSH6, ENO1, LSM12, DDX21, PDHB, DDX5, UQCRC1, IRS4, STAU1, CKAP2, ILF3, RPL22, MCM3, C1orf35, RPS27A, SPTLC1, GSK3B, PCCA, ACLY, TBL2, PPP6R3, DEK, SURF4, RPS3, COPB2, LARP1, THRAP3, GART, PARP1, RPL15, CHORDC1, HNRNPM

Column: SC-013-D1SC04871F-s002.xlsx-Sample_1_n_99-Unnamed_1
Genes (96): PCBP1, RPS26, EIF4A1, HNRNPK, LDHB, HSPA1A, RPL18, MYH10, DDX46, GAPDH, RPL23A, ATP2A2, RPL27A, RPS9, PNN, HNRNPM, PKM, RPL4, VDAC2, FLG2, HSP90AA1, KRT16, MCCC1, KRT1, SLC25A5, CFL1, RPL23, KRT6C, HNRNPA2B1, HNRNPA1, HNRNPD, PRKDC, TUBB, AMOT, KRT9, U2AF2, PRDX2, MT-CO2, TCP1, RPS8, PCCA, KRT5, RPL35, RPS16, CCT8, KRT14, ATP5F1A, LUC7L2, KRT10, EEF2, RPL11, KRT2, ACACA, H1-2, DDX5, HSPD1, RPS15A, TUBA1B, PC, MYH9, CCT6A, RPS11, DHX9, RPL8, TRAP1, LDHA, MYH14, RPL13, RPS23, TUBB4B, RPS27A, HNRNPU, RPS3, ELAVL1, PCNA, H2AC1, TUFM, ACTB, CCT4, PARP1, RPS6, VDAC3, HSP90AB1, RPS3A, ALDH18A1, SRRM2, ACAT1, CCT5, PHGDH, DDX17, PCBP2, DDX39B, RPL32, RPL18A, EEF1A1, RPS4X

Column: SC-013-D1SC04871F-s002.xlsx-Sample_2_n_191-Unnamed_1
Genes (187): YWHAQ, SLC25A5, PCNA, MCM7, ELAVL1, CCT7, TUBA1C, ACTB, SERPINH1, LONP1, RPL23, TUBB2B, PCBP2, LBR, HNRNPH1, MYH10, DDX5, PHB1, TUBB, TRAP1, EEF2, SLC25A11, RPL13, COPB1, EIF3D, OAT, PRKDC, JUP, RPL23A, KRT2, SLC25A6, ACAT1, KRT9, CFL1, HSP90AB1, RPS27A, MTHFD1L, TMEM33, VDAC3, EIF4A3, ATP5F1B, NONO, RPS3, ENO1, TUBB4B, KRT10, RPN1, PCK2, DDX39B, RPL14, DYNC1H1, CKB, PDHB, KRT6A, KRT16, RPL35, PRDX6, HNRNPC, GOT2, DARS2, ETFA, KRT17, GAPDH, CCT6A, RPS20, RPL18, IGF2BP1, PRDX1, RPL19, ATAD3B, LARS1, PCCB, TCP1, EIF4A1, TEX10, ATP1A1, LDHB, ATP2A2, HSPA9, COPA, HSD17B4, PCBP1, DSP, RPS6, RAB1B, EEF1A1, RPN2, TAF2, RPL37A, RPS4X, RPS9, RPL8, HNRNPM, SRRM2, KPNA2, SLC25A13, SLC1A5, PCCA, RRP12, RPL7A, CAD, HNRNPU, MSH2, TUFM, DDX3X, KRT6C, CTBP2, HSPA1A, MT-CO2, CCT3, RAN, NUP205, RPS3A, TARDBP, RPS14, HNRNPA2B1, PHGDH, ANXA2, MYH9, RPL29, RPL22, KRT14, RPS25, KRT1, RPS11, RPL18A, HNRNPK, ATP5F1A, RPL36, H1-2, CAND1, DDX17, RPS8, HNRNPA1, RPL31, RPL17, RPL4, OSTC, FLG2, HSD17B10, CTPS1, HSP90B1, MCCC1, DDX46, UQCRC2, MYBBP1A, PC, GART, PDHA1, RPS15A, ATP5F1C, ACACA, MTHFD1, RPL27A, CCT5, PKM, HNRNPD, SFXN1, FASN, RPS26, KRT77, YARS1, HSP90AA1, CCT8, RPL11, RPL32, RPL10, ACADM, KRT5, IARS1, EEF1G, RPS16, ALDH18A1, TUBA1B, EPRS1, DDX39A, DHX9, SURF4, COPG2, RPS23, CCT4, PNN, RARS1, HSPD1, VDAC2, ASNS, GNAI3

Column: SC-013-D1SC04871F-s002.xlsx-Sample_3_n_83-Unnamed_1
Genes (80): RPL4, HNRNPU, TUBA1B, TUBB4B, PDHA1, KRT9, CCT8, VDAC3, RPL13, TUBB2B, RPS6, PKM, KRT17, PRDX1, EEF1G, JUP, TUBB, HSPA1A, RPL18A, RPS26, HNRNPK, PTBP1, RPL8, RPL17, MYH9, DDX5, SRRM2, RPS15A, MCCC1, ELAVL1, RPL29, EEF2, EIF4A1, KRT1, RPS27A, DDX3X, RPL22, PCBP1, MYH14, DDX17, HSP90AA1, HNRNPA3, RPS4X, RPL36A, RPL23, RPL23A, MTHFD1, PC, NONO, RPL37A, RPS20, ATP5F1A, KRT5, HSPA5, MYH10, RPS16, HSPD1, TUBA1C, HNRNPM, LDHB, RPS9, NPM1, AKT1, ATP2A2, HSPA8, DDX46, KRT10, EEF1A1, KRT6C, KRT16, RPS8, KRT14, KRT2, PCCA, FLG2, RPL27A, HSP90AB1, ACTB, DHX9, RPL14

Column: SC-013-D1SC04871F-s002.xlsx-Sample_4_n_447-Unnamed_1
Genes (440): PCBP2, STRAP, MATR3, FKBP3, RARS1, RAB1B, ENO1, MSH6, MYH9, DIAPH1, DDX17, HNRNPH1, PRPF6, RPS2, NUDC, SUCLG1, ADAR, SMARCA5, COPB2, PSMD3, COPA, EDC4, TUBB2B, G3BP2, G3BP1, CHUK, YTHDF2, AHCY, SLC25A5, TRIP6, LARS1, RBBP7, CHORDC1, OAT, DNM2, KRT6C, VARS1, PDIA6, SLC25A3, HSPA1A, AGAP3, ABCF1, RBM14, RAN, RPL23A, KIF23, HACD3, RPS27A, AMOT, RACK1, FBL, KRT9, EDC3, HNRNPA1, TCOF1, HNRNPDL, UBA1, HSPA9, SERBP1, SFXN1, GSK3B, CEP85, NONO, RPS16, LUC7L3, RPS20, SMC1A, EEF2, NUP205, RAB10, DYNC1H1, NPEPPS, CLTC, AHSA1, SMC2, CHERP, ECI2, NDUFA10, TUBB4A, RPL5, DDX3X, XRCC6, SAFB, RAB5C, KHSRP, PDHA1, THRAP3, PLS3, RPL13, DHCR7, UQCRC1, RPL23, TUBB, CTPS1, YWHAQ, PRRC2C, AARS2, PCBP1, CAND1, NAA15, MAVS, SLC25A10, HSD17B4, SLC16A1, TPR, ACADM, TUBB4B, RPS4X, GIGYF2, RPL18A, MID1, LUC7L2, MCM7, ATP1A1, PKM, VDAC3, VIM, MCM2, USP47, TNPO1, FANCI, C1orf35, SMARCA4, CYFIP1, UPF1, ATP5PO, OTUB1, EIF5B, MTCH2, PC, ASNS, CAMK2G, RPS6, PSMD12, CUL4B, EIF5A, U2SURP, DARS1, EEF1A1, IARS1, SLC25A6, ELAVL1, USP24, ARF4, RPL15, EIF3D, HNRNPK, EIF4A3, HNRNPC, ABCF2, PRKRA, DDX5, TRAP1, ACTB, EIF4G1, EIF4A1, SRPRB, DSP, BLVRA, CCT7, DDX21, HSPD1, GOLGA3, SEC16A, MYBBP1A, NUMA1, IPO4, AIP, STAU2, VAPB, DEK, CIP2A, KDELR2, DDX46, RCC2, MTHFD1, ASCC3, IPO7, ETFA, SYNCRIP, DDX39A, DIS3, EIF2AK2, FLNB, GPHN, SRRM2, ATP5F1C, FHL1, RNH1, SEC63, RPL37A, PPP1CA, CCT5, BCLAF1, CPNE3, KRT14, IQGAP1, PABPC4, TRIM33, U2AF2, HSPH1, SEC61A1, DDX6, PRKDC, KRT1, DHX15, ATP2A2, EEF1G, AIMP2, HNRNPA2B1, MTHFD1L, TARDBP, GAPVD1, PARP1, MAP4, NCAPD2, DHX36, PPP2CA, TUFM, UBE2M, TMEM33, ATXN2, USO1, CFL1, LSM12, CNOT1, CAD, DHX9, XPOT, EPRS1, RPS8, XRCC5, POLR2A, SLC25A11, PCCA, YARS1, IRS4, HMGB1, ZFR, HNRNPA0, ALDH18A1, ACACA, RPL29, TK1, HNRNPM, RPL9, TLN1, PPIA, TSLIG3A, SF1, LBR, FSCN1, MIA3, RPS3, CSNK1D, SPTLC1, PDHB, NEK9, EIF3A, GEMIN5, RPL8, ZC3HAV1, PRPS1, HNRNPAB, RPL6, VDAC2, ILF3, RBM39, SMC4, CSE1L, SRP72, HSD17B10, SNRNP200, NUP155, GTF3C3, ETF1, AHNAK, ATP5F1A, TMPO, DDX1, VAPA, GNAI3, GEMIN4, RPL36A, HNRNPU, CTTN, HSP90AB1, RRP12, CNN3, RO60, DNAJC7, EIF3L, HSP90B1, PHB1, HDLBP, RANBP2, PRRC2A, RTCB, TBL2, KRT10, RPN1, SF3B1, DYNC1LI1, KRT2, ATP6V1H, STAU1, DARS2, HNRNPL, TXN, RPS9, UBE2D3, HK1, RPL17, AKT1, UQCRC2, GAPDH, HSPA8, EIF4G2, HUWE1, DNAJA1, SURF4, PABPC1, PCNA, SLC25A1, UNC45A, RPS3A, DHX30, HSP90AA1, SRP54, SUGP2, CSTB, CDK4, ERCC6L, RPL7A, KRT16, TCP1, PHGDH, PRDX1, SRP68, LRPPRC, LDHB, COPG1, RUVBL1, RPSA, ANKRD17, RPN2, SEC61B, ACLY, FASN, PDCD6IP, RPL19, NUP93, NOP58, NPM1, FNDC3A, LARP1, SMN1, OSBP, RPL10, KIF11, TECR, RPL12, GNAS, RPS26, DDX39B, CCT6A, COPB1, HSPA5, RPL27A, KPNA2, CCT3, GART, ESYT1, EIF3CL, CKAP2, EML4, TXLNA, XPO1, PRPF8, CCT4, ACAT1, DDX20, ATXN2L, MYH10, RFC3, RRP1B, CTNND1, CCT8, RPL3, RPL24, GARS1, AGO2, USP9X, PTBP1, ABCD3, GSPT1, UBAP2L, NCAPG, ALDH1B1, RAB8A, PPP6R3, FBXO7, XRN1, HNRNPA3, CCT2, FLNA, RANGAP1, RUFY1, DOCK7, TRIM28, TUBA1C, SERPINH1, MCCC1, FUBP3, KRT5, RPL11, RPS15A, TSFM, TUBA1B, HNRNPD, CKAP5, KIF5B, IARS2, CEP170, MCM3, GMPS, CTBP2, USP10, GTF2I, KPNB1, PTPN1, RPL4, TXLNG, RPL14, IGF2BP1, HCFC1, TRIM25, SND1, RPL22, CNP

Column: SC-013-D1SC04871F-s003.xlsx-HaloTag-AP_result-Unnamed_1
Genes (955): LRPPRC, MCM2, MID1, ATP5PO, RCC2, CAND1, NCAPG, PA2G4, TUBB2B, CRKL, DYNC1LI1, THRAP3, LUC7L3, VIM, CDC37, KRT17, RAB14, RPL3, KPNA1, SMARCC1, ERCC6L, TPX2, RPL23, CPSF3, LRRC40, PDCD6IP, SAFB, PRIM2, MPDU1, CHAF1B, TUBB4B, VPS29, FABP5, PSMD2, COPA, SF1, LRRC59, MSH6, EIF3L, SF3B2, LBR, GANAB, OSTC, ATP6V1H, PSMD3, CTNNA1, GSTP1, AGAP3, COMT, RPL17, FANCI, APRT, TOP1, UBA6, ACSL3, ATP1A1, TMEM33, NCAPD2, AASDHPPT, USP14, CTPS1, CEP170, ESYT1, GAPVD1, CUL3, PABPC1, WDR18, RPL7A, NUB1, MAVS, FUBP3, FHL1, RPL12, SLK, EXOSC10, CANX, AFG3L2, FLG2, RAP1B, FAF2, ACIN1, PGAM5, TCERG1, HLA-C, RPL34, PCBP2, EIF3F, EIF5A, EIF3E, SRP19, RPRD1A, GIGYF2, VARS1, EFTUD2, GARS1, CNN3, HNRNPD, ILF3, MCM6, RPS27A, PDCL3, SART3, RPN2, TUBA1C, EMD, TKT, EIF3H, NASP, RPL5, ZNF638, CACYBP, DDX21, NCAPG2, RAB3GAP2, KRT1, KRT10, AGO2, OSBP, PPA1, ADD1, ATXN2L, TXNDC5, CHUK, SNX2, RAD50, SLC7A1, MTHFD1L, WRNIP1, PSMC4, KLC1, HNRNPR, SPTLC1, KIF4A, HNRNPH3, NUMA1, ILKAP, KRT80, IPO5, RAB1B, MAP2K2, ABCD3, MDH1, ZBTB33, EEF1A1, MYBBP1A, HSDL2, ANXA2, SMN1, LARP1, SEC63, TUBG1, TRIM33, RABGAP1L, MARCKS, PRRC2C, FBL, STAU1, ALDH1B1, EIF3A, MTHFD1, SLIRP, WDR26, CPNE1, TIMM50, DHX9, MTCH2, RRM1, YY1, STOML2, TTK, AGPS, SRSF3, FKBP3, MRI1, PKM, FLII, RUVBL1, PDK3, ARF4, PTBP1, EIF5B, RACK1, RPL4, AKAP8L, PPP2R2A, RCC1, RPSA, KHSRP, GNL3, CSDE1, EPRS1, WAPL, LPCAT1, ATIC, KRT9, PGD, RPL13, LETM1, LARP4, CFL1, NOC3L, TUBA1B, PCCB, MAP4, YEATS2, ARL1, RTCB, GEMIN5, NT5DC2, HNRNPF, COPG2, ZRANB2, RPN1, YBX1, TIMM44, NSDHL, PSMD13, DHX15, HNRNPA2B1, NUCB2, SACM1L, CCT8, MTA2, ELP1, S100A9, RPL37A, MCM7, CCT3, HNRNPAB, BUB3, TRRAP, ATXN2, ACLY, MAP2K1, NDUFB10, PPP6R3, EIF4A1, HUWE1, PITPNB, RBM26, EPB41L2, RPS27, MT-CO2, CCT6A, EML4, NOM1, PPP2CA, HSP90B1, ANAPC7, BOD1L1, UQCRC2, PSMC2, SLC25A6, AAAS, TSLIG3A, CHORDC1, UQCRFS1, NOP58, TTLL12, KRT13, IPO11, HRNR, CKAP4, ATP6V0A1, XRN2, TNPO1, SELENOS, OGT, UCHL5, DBN1, OTUD4, CNP, H1-2, ALDH7A1, MRPL10, TARDBP, ATP2B1, UBE2D3, CPSF7, PPME1, IARS2, KDM3B, TUFM, EIF3B, LRRC47, SRRM2, RPL15, RPS8, HSD17B10, ASCC3, ARCN1, RAN, PPIA, RPL23A, ACAT1, EXOSC9, EDC4, ZC3H11A, PSMB5, SLC1A5, RPS12, HDLBP, SLC25A3, DYNC1H1, RPL10A, PELO, CCAR2, DDX39A, SAR1A, SCFD1, MRPS34, ATP5F1B, PRPS1, CLIC1, FSCN1, COPB2, DNM1L, PFN1, IMPDH2, HMGB1, DSTN, PREB, EIF2S1, SMCHD1, NONO, SNRPD3, KRT6A, UBA1, RHOA, STRAP, PCMT1, FKBP4, KRTAP4-7, HNRNPDL, SNRPD1, PDHB, HSPA9, FLNA, SHMT2, SAE1, TMX1, ATP2A2, DNAAF5, PSMC3, XPO1, PPP2R1A, FLNB, TM9SF2, GNB1, CUL4B, DARS1, UNC45A, MARCKSL1, CTPS2, PRKAR2A, MCM3, AARS1, HACD3, PRDX1, DAZAP1, NUP85, SFPQ, MAPK1, PPP5C, EIF4A3, DDX20, NCAPH, SSB, CPT1A, CSTB, PCNA, HNRNPK, DNAJC7, AKT1, KHDRBS1, CYFIP1, EIF4G1, GOLGB1, MCM4, C1orf35, SUGP2, PUS1, OTUB1, PPIB, PITHD1, FANCD2, STK25, BCLAF1, TPR, KRT5, LOC102724594, GTF2I, AMOT, RBM4, AIMP2, RPL22, IARS1, ABCF1, IPO4, PSMA4, HNRNPC, DNAJC9, RPS25, USP24, FAM162A, XRCC5, HNRNPU, SERBP1, LARS2, NPEPPS, KIF23, RUVBL2, PDS5A, POLR2B, DDX1, PARK7, RPL10, HELLS, SEPTIN9, ABCF2, KPNB1, HMOX2, TRIP13, IDH2, TMPO, EIF3CL, RPL18A, TLN1, PEF1, MATR3, CDK1, CPNE3, HSPA1A, EEF2, KDM6A, SURF4, RAC1, RNH1, SLC25A1, HSPA8, NUP107, NUP155, SHBG, HSP90AB1, SIN3A, RBM25, PIGK, ZFR, SEC16A, DIS3, MYO6, STT3A, DDX3X, EIF2S2, AP2A1, PABPC4, MYH9, HBS1L, SLC25A13, ATRX, GFM1, NSF, CBR1, TUBB, RBBP7, PRPF6, PTPN1, HEATR3, HSPD1, SAAL1, HDAC2, CENPF, PHF6, RPS11, SEC61B, TRAP1, PES1, NEK9, GTF3C3, NTPCR, UPF1, RBM39, AARS2, RAB5C, H2BC14, HM13, CCT4, NDUFS1, TRMT10C, GCN1, POLR2A, PRPF3, ZC3H18, CCNB1, PTGES3, MRPL37, RFC3, ATAD3B, SNRNP70, GNAS, APEX1, CHD4, ADAR, NDUFV1, ACADM, TNPO3, MAGED2, TP53BP1, CEBPZ, DDX17, NRAS, ASNS, FLG, PHGDH, NAA15, DHCR7, NUP133, GMPS, DDOST, NAA10, TXN, SUCLG1, HYOU1, XPO7, ETFA, DNAJA1, RPS9, HNRNPUL2, RPS23, GSK3B, RTF2, EEF1G, ACOT7, CKAP2, HNRNPA0, DDX19A, KIFC1, DCAF7, AHSA1, GLS, CCT2, IDH3A, GEMIN4, SERPINB12, IPO9, GOLGA2, RANBP1, ALDH18A1, PRPF8, NUP93, CAPZB, RUFY1, VDAC2, CUL1, TOMM40, TCOF1, RBM14, CCT7, SART1, DDX6, XPOT, NNT, RARS1, SLC25A10, VPS4A, OXSR1, MSH2, NCBP1, TSN, MAZ, TUBB4A, RB1, CTNND1, VAPB, KIF5B, NUCLEOLIN, RPL18, SRP54, RO60, CYC1, KPNA2, PLK1, DNM2, ZMPSTE24, ELAVL1, NR2F2, CHERP, SCAMP3, CTBP2, IRS4, DOCK7, TRIP12, LAS1L, CSNK1D, UCK2, KRT77, HADHB, NOSIP, RPA1, NUDC, PGK1, NCDN, TBL2, PTRH2, HNRNPH1, TXLNG, RPL19, MAT2A, RALYL, ZNF503, VPS35, CLIC4, AHCYL1, YTHDF2, SYNCRIP, USP7, RAB2B, PTPN23, BSG, SYMPK, ATP5PB, AKAP1, NOC2L, CCT5, AHCY, MIA3, GART, CAP1, RPS26, SLC16A1, U2SURP, SNRPC, CLTC, NOP14, TBCD, LCLAT1, SPTBN1, LDHB, SPCS2, DARS2, EIF2S3, PPAT, CDK4, PRDX2, PDIA3, MAGT1, TPI1, TBC1D4, ATP5F1C, SRP72, NSUN2, GOT2, SF3A1, GALK1, HNRNPM, TOR1AIP1, SNW1, DDX5, HSPA5, PDE12, RAB10, CAD, RPS15A, ATP5F1A, SEC61A1, CTTN, VDAC3, SMC1A, HECTD1, RANBP9, RPS4X, HNRNPL, HK1, UBE2E1, H4C1, KTN1, KRT78, SND1, SPDL1, DEK, MRPL39, RPS14, NAA50, PHB1, PDHA1, PSMC5, RPL6, PC, SRSF4, IMMT, OAT, HCFC1, TGM3, GNAI3, RPL30, RAB21, KRT14, RAB8A, DHX36, GSPT1, RPL11, GBF1, SMC2, SPRR2E, TIPRL, KDELR2, TP53, PRRC2A, COPB1, MKI67, LSM12, MCCC1, YARS1, RDH11, PRMT1, KRT16, HSPA4, HK2, NUP205, HSP90AA1, TRIP6, NME2, SRP68, CWF19L1, PBRM1, SSR4, KRT6B, ACBD3, RPS18, CAMK2G, SF3B3, NUP62, ACACA, TXLNA, SLC25A11, LARS1, MRPS27, ILF2, TRIM28, NUP188, SDHB, SEC24B, CSE1L, EDC3, FARSB, IGF2BP1, ERP44, SERPINH1, LUC7L2, SNRNP200, EIF2AK2, NPM1, RPS20, HAUS6, ZC3HAV1, HNRNPA3, USP9X, IPO7, YARS2, ATP6V1A, SF3B1, ATP5MF, PAICS, RPL9, ZC3HAV1L, FUBP1, SELENBP1, GTF3C1, PCBP1, MDH2, GCLM, PPP1CA, CDKN2A, DCUN1D5, NDUFA10, EWSR1, SENP3, SMARCA4, PRMT3, OBI1, RPL29, YWHAQ, RPL8, EMC1, MAP7D3, IQGAP1, GSR, DSG1, GTF3C4, DSP, XRCC6, MCM5, STT3B, TARS1, CKB, FASN, PSMD11, CISD2, DDX39B, CORO1C, RANGAP1, MDN1, EIF3D, RPL24, USP39, RPL27A, SRM, PDIA6, DIAPH1, MYCBP2, CLPB, HSD17B4, PSMD6, LONP1, EEF1D, KPRP, ETF1, UBR4, NCAPD3, COXFA4, TBC1D15, GFPT1, PSMC1, FEN1, SFXN1, OLA1, TRIM25, CDC42, SMARCE1, EIF4G2, RPS16, PSMD8, IGF2BP3, SNRPA1, PARP1, SPART, PSMD12, PCNT, SBSN, COPG1, TXNRD1, TK1, SRPRB, CIP2A, SLC25A5, PRDX6, RPLP0, SMARCA5, RPL14, ENO1, VAPA, LDHA, RANBP2, SDHA, SH3PXD2B, RPL7, HPRT1, DDX46, FKBP5, PLS3, NDUFS2, NIPBL, RPL32, UBE2M, SRRT, TCP1, RIF1, TECR, ECI2, ESYT2, KDM3A, ALDOA, MTREX, SEL1L2, PCCA, HOOK1, ATXN10, SLC7A5, AP3D1, PGM3, UBAP2L, RRP12, TRAFD1, SMC4, ACTN1, KRT4, HDHD5, UBA2, ABCE1, CNOT1, GPHN, CSRP2, PTPN11, GTF3C5, USO1, ECPAS, UQCRC1, HNRNPA1, TARS2, ACTB, RAB3D, HAT1, LEMD3, RPS3A, RPS17, GLRX3, BLVRA, ANLN, SEC23IP, PRPS2, ACOT9, CYB5B, RRP1B, GAPDH, TNRC6B, HSD17B12, CALD1, PPIL4, AGK, PRKDC, MCCC2, PGRMC1, RPS6, KRTAP10-7, YWHAE, THOC2, SEC31A, RPS3, OSBPL9, RAB7A, HEATR1, RPS2, KIF11, EIF3M, XPO5, S100A8, CYB5R3, PELP1, DHX30, KRT6C, SLC3A2, CKAP5, NUP160, HSPH1, GPX1, ETFB, UMPS, XRN1, FAM120A, JUP, G6PD, SUB1, SRP14, KRT2, PSMC6

Column: SC-013-D1SC04871F-s003.xlsx-Sample_5_n_958-Unnamed_1
Genes (944): FHL1, RPL29, G6PD, EIF3A, SART3, NUDC, MTHFD1, SEC24B, ETFA, STK25, PCNA, SEC61B, UBA6, KRT5, AP3D1, EIF4A1, PPP2R2A, NONO, DNAJA1, EXOSC9, RPL15, RAB1B, NOC2L, RAB10, NCDN, PGAM5, EIF3H, APEX1, COPB2, RPLP0, EIF3E, DSG1, GTF3C5, CKB, MKI67, KDELR2, OXSR1, SRRM2, PPA1, XRN2, PRDX2, HSD17B10, KIF11, LUC7L2, SFXN1, SLC25A6, RPL19, PES1, USP14, SEC16A, YWHAE, SACM1L, UNC45A, PRDX1, RPS3, MAVS, KHDRBS1, PSMD3, AARS1, ATXN2L, MCM2, HRNR, PPP2CA, STOML2, SAFB, DIAPH1, DDOST, EIF2S3, SRM, RPS8, SPRR2E, SF3B2, SRSF4, ATP5F1A, SLIRP, FEN1, PRIM2, HAUS6, THOC2, DSTN, TUBB, RPL5, ATP5MF, SEPTIN9, SMARCC1, CDKN2A, DNAJC9, HSD17B12, DNAJC7, TUBB4A, RANGAP1, LUC7L3, PRRC2A, ANLN, PHB1, ARL1, HOOK1, RPL12, IPO11, MRPL10, H1-2, GSPT1, HNRNPC, UBE2E1, IPO7, MDN1, HSP90AB1, VAPB, CDC42, DDX46, TRIM25, HNRNPR, STT3A, MCM3, CTNNA1, ATRX, CENPF, GMPS, HNRNPL, EIF4G2, EIF3D, RPL14, ACLY, RO60, MRI1, OSBP, RARS1, TUBA1C, RPL34, COPB1, GANAB, NR2F2, SSB, KRT6A, ACTB, ETFB, MCCC2, PSMC5, IMMT, HECTD1, LRRC40, RPS23, TRMT10C, HDAC2, KRT80, SNRNP70, RPL17, RCC1, MYO6, IPO4, CBR1, SNRNP200, RPL9, LSM12, S100A8, ENO1, PGRMC1, TUBA1B, NUP205, SYNCRIP, SPCS2, FKBP4, NAA15, RRM1, SLC25A3, AHCY, PCCB, CCT6A, KRT4, NUP133, ANXA2, EXOSC10, MAGED2, VAPA, KDM3A, RIF1, HNRNPA0, DIS3, ALDH1B1, MAPK1, CSNK1D, TRIP12, HPRT1, RPS26, KRT9, ECI2, STT3B, TIPRL, FLNA, IMPDH2, AARS2, SURF4, SNRPC, PHGDH, SRP72, CNOT1, NPM1, MATR3, GPX1, SFPQ, DEK, PELO, SLC25A5, GTF2I, ATP5PB, SF1, USP39, DDX5, NSUN2, LRRC47, BCLAF1, RPL18, MTREX, CKAP4, YARS1, SLC7A1, TRIP13, SPDL1, WRNIP1, FANCD2, NUB1, RPS6, CAP1, ABCE1, MAT2A, PTBP1, SRP19, GEMIN4, RPL37A, USP7, ARCN1, CYB5B, SERPINB12, KPRP, SRP68, TRIM33, GLRX3, KRT2, PRKAR2A, RPS11, HDHD5, PITPNB, PDS5A, SUB1, DDX17, PABPC4, TOP1, TXLNG, PSMC1, RALYL, CAND1, HNRNPDL, EEF1G, RACK1, TM9SF2, SLC25A1, SDHB, GNB1, SEC63, PDE12, DDX1, PCCA, ZC3HAV1, SLC25A13, NUCLEOLIN, IDH3A, SCFD1, NOC3L, HNRNPM, NAA10, CORO1C, SRPRB, BOD1L1, PSMD12, CAMK2G, DDX21, IQGAP1, RHOA, COXFA4, ATP5PO, RBM26, KRTAP4-7, SLK, RAP1B, CAPZB, UQCRC2, DHX36, GALK1, RPL11, KRT6C, PRRC2C, HSPA1A, TXNDC5, GAPDH, NUP62, MYCBP2, SNRPD3, ALDH18A1, RPL27A, CFL1, ATP2B1, RPS25, LONP1, NUP160, ATXN10, SRP14, RPL30, PPP6R3, CKAP5, STRAP, VPS4A, XPO5, CDC37, PAICS, USO1, SMN1, ETF1, VPS35, XRCC6, TMPO, NCAPD3, SEC61A1, PSMA4, CRKL, WDR18, ZNF638, COMT, CHUK, RPRD1A, CHORDC1, MCCC1, CNP, TTK, CDK1, TMX1, COPA, KPNA1, SUGP2, ASCC3, OBI1, PRDX6, SRP54, GSR, DCAF7, IGF2BP1, GNAI3, FASN, EIF5A, RAB21, SRRT, EIF4G1, FARSB, RNH1, HACD3, PSMD13, CPNE1, RAB3GAP2, TRIP6, PC, DARS2, SUCLG1, GEMIN5, RPS17, MYBBP1A, GOLGA2, CCT7, SMCHD1, PGD, SNW1, YBX1, PRMT1, YEATS2, MTA2, PGM3, ELAVL1, PTGES3, MAZ, RFC3, MSH2, RPL24, GLS, TNPO1, VDAC2, TCOF1, RUVBL2, AGAP3, TUFM, ACADM, ARF4, AHSA1, CYFIP1, JUP, RPN1, SMC1A, RTCB, SSR4, SDHA, EIF2S2, SLC16A1, CSTB, UBE2M, KRT17, VIM, GBF1, ACOT7, HMOX2, RRP12, FUBP3, PSMB5, HK2, IPO5, XPO7, SEL1L2, SMARCE1, SND1, NUP188, RPS27, LARP4, NCAPH, GTF3C1, RAB5C, SPTBN1, RPS9, SF3A1, SAAL1, RUVBL1, ERP44, RPS20, CCT3, CYC1, UBA1, ATP5F1B, AGO2, EEF1A1, FLG, HDLBP, EPB41L2, APRT, COPG2, PPP5C, RPS16, ATP6V1A, PGK1, TGM3, PTRH2, MPDU1, NUP85, TNRC6B, OTUB1, AP2A1, AKAP1, NDUFS1, PTPN11, RAB2B, ATIC, MCM5, TUBB4B, NASP, NTPCR, KRTAP10-7, AASDHPPT, RRP1B, PSMC3, CEP170, SHBG, KDM3B, PCNT, RDH11, CTPS2, SF3B1, MAP7D3, RPL7, SRSF3, RPL13, IPO9, NDUFA10, EFTUD2, PIGK, LRPPRC, PBRM1, NNT, RPL7A, HM13, ILKAP, LARS1, ADAR, KTN1, GPHN, MAGT1, TXNRD1, RANBP1, KIF5B, ZBTB33, POLR2A, MID1, HELLS, SBSN, ABCD3, KPNA2, MIA3, TOR1AIP1, PRPS2, PCBP2, MRPS27, SEC31A, EIF3B, NCAPD2, NEK9, CPSF3, TUBG1, RBM39, CCT8, MAP4, PARK7, FABP5, OLA1, KIF4A, ASNS, PPAT, RAB8A, HNRNPAB, TIMM44, CAD, SEC23IP, MARCKS, HNRNPA3, PSMD11, LETM1, TOMM40, PITHD1, RAD50, PCBP1, CIP2A, TARDBP, UBAP2L, HNRNPU, DARS1, PSMC2, ERCC6L, LBR, SLC25A11, TRRAP, CSRP2, SF3B3, DDX20, XPO1, AMOT, CTTN, POLR2B, CCT2, USP9X, MDH1, KIF23, NRAS, GOLGB1, CHAF1B, TCP1, EMD, FAM120A, NAA50, SLC7A5, SMARCA4, DCUN1D5, BUB3, THRAP3, RPL18A, PDHA1, DHX30, IDH2, MRPS34, EIF3L, ATP6V1H, RPL23, UPF1, TMEM33, SMC4, RPL32, SYMPK, HSP90B1, SAR1A, ESYT2, MCM7, PPIA, AFG3L2, CWF19L1, YARS2, RB1, CUL3, PFN1, TBC1D4, HSDL2, PDIA3, TBC1D15, HSPH1, PA2G4, PDIA6, UCK2, PRPF8, LARP1, HNRNPF, LDHB, RBM4, CLIC1, PPP1CA, BSG, TBL2, UBR4, GSTP1, PSMD8, SPTLC1, FSCN1, CUL4B, TRAFD1, NT5DC2, HEATR3, RABGAP1L, DDX39B, LAS1L, UBE2D3, RANBP9, RUFY1, CYB5R3, RTF2, SIN3A, VDAC3, PREB, ACTN1, FKBP3, VPS29, ACAT1, SELENBP1, ACSL3, KRT10, HNRNPH3, STAU1, NCAPG, MSH6, CDK4, GARS1, ACIN1, HUWE1, RPSA, LCLAT1, ILF3, AGPS, NUP107, KIFC1, NDUFV1, NUMA1, DAZAP1, RCC2, ALDOA, CSE1L, RPN2, SART1, GNAS, PSMC4, RBBP7, ATP1A1, RBM25, LDHA, PRKDC, RPL3, XRN1, HADHB, HCFC1, LEMD3, PDK3, GTF3C4, EDC4, FLII, TPR, CKAP2, HAT1, TK1, EIF3F, BLVRA, CPNE3, PDCL3, EIF3M, DSP, PRPF3, OSTC, PLS3, UQCRC1, TRAP1, RPS2, RPS14, RPS3A, SLC1A5, TSLIG3A, CCT4, DOCK7, NUCB2, ZFR, ZC3HAV1L, MARCKSL1, IARS2, ABCF1, DYNC1H1, NCAPG2, U2SURP, PHF6, ATP2A2, NCBP1, FAF2, PPIL4, SPART, TXLNA, TLN1, HLA-C, ZC3H18, IRS4, SERBP1, TBCD, TARS2, CPT1A, GART, EPRS1, KRT1, TTLL12, RPL8, GIGYF2, TIMM50, EMC1, XPOT, NOP14, PRPF6, OAT, ECPAS, CUL1, ACOT9, OSBPL9, SHMT2, GCN1, NOSIP, RPS4X, NSDHL, ANAPC7, HBS1L, TECR, FLNB, RPL6, UBA2, RAC1, EWSR1, RPS15A, ATP6V0A1, RAB3D, EEF1D, MRPL39, SLC3A2, PPME1, SENP3, CLPB, ALDH7A1, DDX3X, PELP1, CISD2, PRMT3, COPG1, EIF5B, HSPA8, CACYBP, TRIM28, ZMPSTE24, TNPO3, PABPC1, HNRNPK, RPS12, DNM1L, PCMT1, LARS2, ATXN2, TP53, EML4, CTBP2, PPP2R1A, KRT77, SERPINH1, IGF2BP3, MTCH2, HSP90AA1, HSPA9, KRT78, ACBD3, PEF1, SMARCA5, ZRANB2, VARS1, NIPBL, SAE1, SNRPA1, KLC1, FKBP5, NDUFB10, ABCF2, ACACA, GFPT1, RAB14, DNM2, MCM6, NME2, MAP2K1, KHSRP, MYH9, PDHB, TCERG1, CCT5, YTHDF2, GSK3B, RAN, YWHAQ, DYNC1LI1, HSPD1, HK1, PSMD2, EIF2AK2, FANCI, ATAD3B, ZC3H11A, TSN, MTHFD1L, HNRNPH1, AGK, CTPS1, DHCR7, NOM1, AHCYL1, FLG2, WDR26, HYOU1, EDC3, LOC102724594, CCAR2, CANX, GFM1, TPI1, SMC2, CTNND1, ELP1, AAAS, PDCD6IP, SCAMP3, AKAP8L, RPS27A, EIF3CL, HEATR1, C1orf35, RAB7A, DDX39A, DDX6, DHX15, DHX9, KDM6A, RPA1, HNRNPA2B1, NOP58, ZNF503, MRPL37, EIF2S1, CSDE1, CCNB1, EEF2, GCLM, FUBP1, RPL4, RANBP2, TXN, RPL10A, PSMD6, SELENOS, DBN1, KRT16, NUP93, SNX2, HSPA5, AIMP2, HSPA4, HNRNPD, AKT1, KRT6B, TKT, HNRNPA1, TARS1, HMGB1, OTUD4, S100A9, NPEPPS, PKM, OGT, PUS1, HSD17B4, XRCC5, UMPS, UCHL5, GAPVD1, NUP155, KPNB1, PARP1, CLTC, FBL, GNL3, LPCAT1, PTPN23, ADD1, DDX19A, TUBB2B, MT-CO2, HNRNPUL2, PSMC6, CHERP, ESYT1, SLC25A10, IARS1, GTF3C3, LRRC59, SH3PXD2B, RBM14, ATP5F1C, NSF, MCM4, ILF2, PRPS1, CHD4, USP24, KRT14, RPL10, PLK1, CPSF7, CNN3, UQCRFS1, CALD1, NDUFS2, TPX2, EIF4A3, WAPL, PTPN1, MAP2K2, CEBPZ, TP53BP1, DNAAF5, RPL22, YY1

Column: SC-013-D1SC04871F-s003.xlsx-Overlap_with_N-HaloTag_Fig_5c-Unnamed_1
Genes (147): FHL1, UBE2M, ATP6V1H, TBL2, GIGYF2, SEC63, SEC61A1, XPOT, USP24, COPB2, SF3B1, CNP, SLC25A3, KDELR2, ABCF2, RO60, EDC3, SMARCA4, AGAP3, CIP2A, TK1, RPL5, SRP54, EML4, PPP6R3, PSMD3, LARP1, VAPA, GNAS, CNOT1, FKBP3, KIF11, NPEPPS, CSNK1D, GPHN, SMC1A, SYNCRIP, SLC16A1, CHORDC1, MIA3, CSTB, TRIM25, NCAPG, MID1, POLR2A, DNM2, DNAJA1, RAB8A, LSM12, FANCI, RAB5C, CHERP, CTTN, ATP5PO, GEMIN4, ETF1, SPTLC1, DNAJC7, EIF3CL, ATXN2L, CAMK2G, CUL4B, MAVS, SMN1, BCLAF1, CKAP5, TLN1, PRRC2C, UBE2D3, RBBP7, DHX36, CTNND1, THRAP3, EIF2AK2, GAPVD1, VARS1, RFC3, CYFIP1, UBAP2L, DYNC1LI1, DDX20, GEMIN5, AIMP2, CNN3, VAPB, PABPC1, AGO2, FUBP3, TRIM28, UPF1, TSLIG3A, TXLNA, XRN1, NUDC, ATXN2, PRPF6, STAU1, SLC25A10, SRP72, ECI2, SEC61B, PLS3, EIF4G2, CKAP2, KIF5B, YTHDF2, OSBP, SF1, PRRC2A, TXLNG, TRIM33, CHUK, DOCK7, ERCC6L, EDC4, NEK9, FSCN1, MTCH2, SRPRB, RUFY1, GSK3B, USO1, UNC45A, HUWE1, ZFR, HCFC1, NAA15, BLVRA, TMPO, CDK4, TRIP6, PTPN1, RPL15, SEC16A, NCAPD2, TPR, USP9X, RPSA, CEP170, PABPC4, DIAPH1, IPO4, DEK, HDLBP, ASCC3, IQGAP1, PSMD12

Column: SC-013-D1SC04871F-s004.xlsx-N-interactome_Figure_5c-Unnamed_1
Genes (275): KIF11, HSPH1, TECR, CKAP5, EIF3L, VAPA, AIMP2, RAB8A, THRAP3, OTUB1, SRP72, EIF3CL, ABCD3, MSH6, GSPT1, CEP85, ZC3HAV1, RPL5, FHL1, KPNB1, BLVRA, USO1, EIF5A, IRS4, NAA15, ATP5PO, DDX1, DIS3, SNRNP200, UQCRC1, NCAPD2, KIF23, CKAP2, PSMD12, RO60, DHX30, UBE2M, CCT2, RAB10, TRIM28, AARS2, SLC25A3, RUFY1, HACD3, SRP68, MATR3, ANKRD17, ALDH1B1, HUWE1, IQGAP1, C1orf35, SF1, DARS1, RRP1B, NEK9, NDUFA10, GOLGA3, SND1, PLS3, CSE1L, CUL4B, DEK, IARS2, PSMD3, RBM39, EIF2AK2, STAU1, PABPC4, CIP2A, CNP, PPP2CA, DHX15, TSLIG3A, EIF4G2, TRIM25, HMGB1, RPL9, RPL15, GARS1, ASCC3, STAU2, LUC7L3, RUVBL1, TPR, YTHDF2, TCOF1, MID1, TMPO, SF3B1, RBBP7, NUDC, MAP4, TXLNA, MIA3, PRRC2A, ADAR, FUBP3, RPSA, RBM14, TK1, HNRNPL, RANBP2, CHORDC1, FANCI, CYFIP1, NUP155, FLNA, EDC4, PRPF6, DNM2, VARS1, CSNK1D, NPEPPS, UBAP2L, ETF1, EML4, RFC3, SMC4, XRCC5, USP24, SEC16A, CDK4, PTPN1, VAPB, SMARCA5, TBL2, FLNB, MCM2, MTCH2, AHCY, XPOT, UBA1, ABCF1, RPS2, KDELR2, POLR2A, TSFM, RAB5C, SRPRB, EIF3A, PRRC2C, CTNND1, AHNAK, IPO4, ZFR, SPTLC1, AGO2, SEC61A1, ARF4, PRPF8, DIAPH1, ECI2, COPG1, PDCD6IP, RPL3, EIF5B, GAPVD1, PRPS1, PABPC1, KIF5B, SEC61B, DNAJC7, SMARCA4, SLC25A1, CNOT1, CSTB, TLN1, XPO1, TRIM33, TXN, SUGP2, DDX6, G3BP2, GTF2I, DDX21, DHCR7, RPL24, USP10, LARP1, RNH1, DHX36, RPL12, UBE2D3, CLTC, DOCK7, FKBP3, SMC1A, HNRNPAB, CHERP, PDIA6, DYNC1LI1, UNC45A, PPIA, LRPPRC, TRIP6, NUMA1, MCM3, RPL6, SLC25A10, SUCLG1, SMN1, LSM12, IPO7, PPP6R3, TXLNG, SYNCRIP, NOP58, USP47, SAFB, DNAJA1, NUP93, CHUK, CNN3, HK1, PRKRA, GSK3B, VIM, EDC3, HDLBP, DDX20, CPNE3, HNRNPDL, KHSRP, NCAPG, GEMIN4, CTTN, ABCF2, FBL, FNDC3A, ACLY, HCFC1, ATP6V1H, HNRNPA0, GEMIN5, FSCN1, EIF4G1, TUBB4A, MAVS, SERBP1, STRAP, SLC16A1, OSBP, AGAP3, G3BP1, XRN1, AHSA1, RANGAP1, ATXN2L, RTCB, U2SURP, GTF3C3, GIGYF2, CEP170, XRCC6, ERCC6L, COPB2, RCC2, CAMK2G, AIP, GMPS, SEC63, TNPO1, SMC2, FBXO7, BCLAF1, SRP54, GPHN, USP9X, ESYT1, GNAS, UPF1, ILF3, PPP1CA, ATXN2, RACK1

Column: SC-013-D1SC04871F-s004.xlsx-N-interactome_Figure_5c-Unnamed_8
Genes (22): AHCY, FBXO7, AIP, EIF2AK2, STAU1, CEP85, AHNAK, STAU2, G3BP1, USP47, VIM, GSK3B, GOLGA3, PRKRA, TSFM, ANKRD17, USP24, ERCC6L, USP10, FNDC3A, DHX30, G3BP2

Column: SC-013-D1SC04871F-s004.xlsx-N-interactome_Figure_5c-Unnamed_24
Genes (110): CHERP, DARS1, FNDC3A, STRAP, DYNC1LI1, HNRNPL, CSTB, RPL6, HNRNPA0, EIF3L, EIF5B, BCLAF1, PABPC1, SRP54, DIAPH1, FLNA, TXN, SYNCRIP, ZC3HAV1, EIF2AK2, ATXN2, UBA1, SF3B1, USO1, SND1, UPF1, USP10, TSLIG3A, FKBP3, TPR, FSCN1, DHX36, XRCC6, HUWE1, TCOF1, GEMIN5, ANKRD17, LARP1, AHNAK, RRP1B, RBM39, PRKRA, STAU1, EIF4G1, RPL3, YTHDF2, SNRNP200, DEK, SRP68, ABCF1, NOP58, CNOT1, HDLBP, SRP72, ADAR, HNRNPAB, DDX21, ATXN2L, SEC63, UBAP2L, DDX20, G3BP1, SF1, RPL15, ETF1, RBM14, LRPPRC, FUBP3, SERBP1, TNPO1, PPIA, KHSRP, TBL2, PRPF6, SUGP2, DDX1, DHX15, HMGB1, PRRC2C, XRN1, LUC7L3, THRAP3, DHX30, RPS2, TRIP6, NAA15, CPNE3, GSPT1, XPO1, XRCC5, SUCLG1, PABPC4, TRIM25, ASCC3, PTPN1, MAP4, EIF4G2, RCC2, FBL, RPL5, DDX6, ZFR, STAU2, SAFB, EIF3A, SEC61B, G3BP2, PRPF8, MATR3, ILF3

Column: SC-013-D1SC04871F-s004.xlsx-N-interactome_Figure_5c-Unnamed_25
Genes (36): STRAP, EIF3A, FUBP3, RTCB, ATXN2L, YTHDF2, TRIM25, G3BP1, HNRNPDL, HDLBP, BCLAF1, HNRNPAB, UPF1, LSM12, XRN1, SYNCRIP, UBAP2L, GSPT1, DDX1, TSLIG3A, USP10, PABPC4, CSTB, ATXN2, THRAP3, EIF4G1, G3BP2, TNPO1, KHSRP, DHX36, ZC3HAV1, PABPC1, PRRC2C, PRRC2A, EIF3L, STAU1

Column: SC-013-D1SC04871F-s004.xlsx-N-interactome_Figure_5c-Unnamed_26
Genes (26): ZC3HAV1, FUBP3, DDX1, YTHDF2, ATXN2, STRAP, ANKRD17, TRIM25, LSM12, XRN1, ILF3, UBAP2L, HDLBP, DDX20, PABPC1, CNOT1, PRRC2A, ETF1, G3BP1, EDC3, CEP85, SYNCRIP, DDX6, USP10, AGO2, STAU1

Column: SC-013-D1SC04871F-s004.xlsx-N-interactome_Figure_5c-Unnamed_27
Genes (22): HCFC1, SND1, STAU1, POLR2A, EIF3A, PPP1CA, IPO4, RPSA, HMGB1, RRP1B, STAU2, GSK3B, EIF5A, XRCC6, TRIM28, LARP1, GSPT1, PDCD6IP, RACK1, XPO1, PABPC1, DDX1

Column: SC-013-D1SC04871F-s004.xlsx-N-interactome_Figure_5c-Unnamed_28
Genes (22): DDX21, DHX36, AIP, G3BP1, ILF3, TRIM25, ADAR, DDX1, MAVS, ZC3HAV1, UBE2D3, RBM14, EIF4G2, ANKRD17, EIF2AK2, YTHDF2, DHX30, CHUK, XRCC5, MATR3, PPIA, G3BP2

Column: SC-013-D1SC04871F-s004.xlsx-N-interactome_Figure_5c-Unnamed_29
Genes (8): TSLIG3A, DDX21, PABPC1, LARP1, UPF1, G3BP2, G3BP1, PABPC4

Column: SC-013-D1SC04871F-s004.xlsx-N-interactome_Figure_5c-Unnamed_30
Genes (8): USP10, GSK3B, UPF1, PRKRA, STAU2, G3BP1, PRRC2A, G3BP2
